Paper: PMC12721125 (part 157 of 164)
Source: Rummagene, which extracts columns of genes from supplementary tables. Genes are given as human symbols even where the study used another organism, and not in the table's order.

Column: peerj-13-20467-s006.xlsx-c5_go_v2023_2_Hs_symbols-Unnamed_1513
Genes (47): SS18L1, RPL5, SPHK2, SPART, TOMM40L, SMO, ZNRF4, TTBK2, ZGLP1, SLC39A14, ZNF669, SPATA17, TRPC7, ZNF536, IFT54, TRIM11, UBXN1, STAB2, ZNF225, SULF1, MNMIP1, SIRT2, VPS37C, XPO1, SYN2, PTGS1, TNRC6B, STAT6, TMEM41B, THBS1, RPS7, ZBTB16, XCL1, VDAC1, TRIB2, TOR4A, RABL6, TIMM44, WNT10B, TBCD, SHPRH, UPP1, SOX2, WHAMM, TREML1, SUPT3H, UNC5C

Column: peerj-13-20467-s006.xlsx-c5_go_v2023_2_Hs_symbols-Unnamed_1514
Genes (48): STING1, RRAGA, SOX4, ZNF670, TRPM1, TRIM22, SIM1, SMPD1, SH3KBP1, ZMIZ1, VDAC2, TNRC6C, XG, SLC39A9, SULF2, SIRT4, UBXN10, UPP2, TRIM16, VPS37D, THBS2, WNT7A, TRAF7, ZNF226, SKP2, STC1, TRIB3, RAC1, SYN3, ZNF540, TTC12, XRCC2, SPI1, SPHK1, ZW10, UNC5CL, SUPT4H1, WIPF3, TBCE, TOMM5, ZBTB17, TMEM43, STAG1, TIMM50, RPL6, PTGS2, SPATA22, TP53I3

Column: peerj-13-20467-s006.xlsx-c5_go_v2023_2_Hs_symbols-Unnamed_1515
Genes (47): TRPM2, SLAMF1, ZMYND15, ZNF541, STAG2, SH3RF1, RAC2, SLC5A5, TRAPPC1, ZNF671, SPC24, TBR1, TOMM6, RPL7, SUSD4, URAD, SYNE1, STC2, ZBTB2, SMPD3, SIM2, SOX9, UNC5D, TRIM23, TRIM32, TMEM45B, YES1, UBXN11, WIPI1, TOB1, SUPT5H, SPI1, VPS39, ZNF227, TP53RK, VDR, RRAGC, TTC17, XRCC1, SIRT6, TIMM8A, PTH, XRCC3, SPIN1, THRA, STK11, TRIM27

Column: peerj-13-20467-s006.xlsx-c5_go_v2023_2_Hs_symbols-Unnamed_1516
Genes (47): SYNGAP1, UBXN2A, SPIDR, TRIM46, ZNF229, TRIM6, SH3RF2, TRPM3, ZBTB20, STEAP2, TOMM7, TBX2, RAC3, VEGFA, RPL7A, SVEP1, UTS2R, PTH1R, TIMM8B, TPK1, RRM2B, ZNF672, UROC1, WNT3A, SPAAR, THY1, YTHDF2, YEATS4, ZNF148, STAG3, VPS41, YTHDF1, TP53, TRAPPC11, SLAMF6, TMF1, TTC21A, TRIM3, SPINK1, SLC6A1, SPC25, STRADA, ZNF550, SIRT7, SNAP25, SUPT6H, SIN3A

Column: peerj-13-20467-s006.xlsx-c5_go_v2023_2_Hs_symbols-Unnamed_1517
Genes (47): SUPT7L, SVIP, SHH, ZNF674, ZNF296, TRIM58, UROD, TRAP1, VHL, TBX20, RPL8, SKIL, TMPRSS2, TRAPPC12, SIN3B, ZNF554, SLC6A3, TRIM68, TIAM1, UBXN2B, ZNF23, SPINK1, STRADB, VPS45, RRN3, STAT1, TIMM9, TRIM65, SYNGR1, RAD17, SPDL1, SPP1, SNAP91, VAC14, PTHLH, STEAP4, ZACN, TP53INP1, TRPM4, SPAG9, TOMM70, ZAN, ZBTB25, WNT5A, TTC21B, ZBED3, SLAMF7

Column: peerj-13-20467-s006.xlsx-c5_go_v2023_2_Hs_symbols-Unnamed_1518
Genes (47): USP10, TRIM6, STAT3, VPS4A, STIM1, ZFHX2, SLC6A4, ZNF675, SPDYA, SLAMF1, ZNF555, RAD50, TRAPPC2, TIAM2, TREX1, TRPM5, SLAMF8, SHROOM2, PTK2B, SPATA13, ZEB2, SPPL3, IFT56, TIMMDC1, TMPRSS4, TP53, UBXN4, TRIO, ZNF318, WNT7A, SNAPIN, STT3A, SUPV3L1, VDR, VIP, TPR, SYK, SYNJ1, ZBTB26, SINHCAF, RRP1B, RPL9, ZAP70, SPINT1, TRIM7, ZNF230, TBX6

Column: peerj-13-20467-s006.xlsx-c5_go_v2023_2_Hs_symbols-Unnamed_1519
Genes (47): TRAF2, ZNF232, SIRT1, ZMYM3, TRIB1, VPS4B, XKR4, SPATC1L, TRPC5, STIM2, SPRED1, STAT5B, ZNF676, ZBTB32, SHTN1, SLC11A1, SPINT2, VIPR1, SYNGAP1, SPDYC, TRIP10, USP13, TNF, ZNF556, PTPN2, RAD51, TRIM62, UBXN6, TPR, SLC12A6, SNCA, TICAM1, ZNF35, TTC29, STT3B, SLC7A5, TCF12, TRPM6, TK2, ZIC2, RPLP0, RRP8, ZBTB1, SYNCRIP, SYP, VNN1, TRAPPC2B

Column: peerj-13-20467-s006.xlsx-c5_go_v2023_2_Hs_symbols-Unnamed_1520
Genes (46): TICAM2, TRIB3, SPRED2, ZMPSTE24, SYNJ2BP, ZNF677, SLC1A1, UBXN7, TRIP11, TRPM6, SYPL1, ZBTB33, TRIM72, TRPM7, SNCAIP, IFT54, USP20, XKR5, IFT70A, ZNF449, SLC15A2, RSL1D1, TRAF3IP2, TCF3, TMBIM6, PTS, STK11, TACC1, ZBTB16, ZNF233, TNFAIP3, SPHK1, VIPR2, SLC9A1, VPS50, TRAPPC2L, ZMYM4, SPP1, RAD51B, ZNF557, SIN3A, STUB1, VPS54, SIRT2, SPECC1L, STAU2

Column: peerj-13-20467-s006.xlsx-c5_go_v2023_2_Hs_symbols-Unnamed_1521
Genes (45): TRPM7, SPHK2, ZNF678, XKR6, SPRED1, RPLP1, RTKN, TRPM4, SIN3B, SLC9B2, SPRING1, ZBTB7B, UBXN8, TRAF3IP2, ZNF558, ZNF234, ZMYM6, USP30, TADA1, VPS51, TRPM8, STK39, TIPE2, SYT1, ZMYND8, SNCG, SUCLA2, SPHK1, VLDLR, TRIO, TIE1, SIRT6, SLC25A14, TRAK1, TRAPPC3, PUDP, ZBTB34, ZNF541, SLC15A3, STK11, TCF4, SYT11, VPS72, TMEM102, RAD51C

Column: peerj-13-20467-s006.xlsx-c5_go_v2023_2_Hs_symbols-Unnamed_1522
Genes (46): ZNF235, ZNF212, SNF8, SPRY2, SPRED2, VN1R1, TCTN1, SPI1, TRIP13, PXMP4, TRPV1, TIGIT, SIRT7, TRAF5, TMEM11, SYT10, SLC25A23, ZMYND10, ZC3H12A, SINHCAF, SLIT2, TSC2, TRAK2, ZNF628, ZNF559, SLC15A4, SYVN1, USP33, XKR7, SPICE1, ZBTB37, STOML2, ZNF679, VSTM2L, TRIP4, TRAPPC4, RPLP2, TADA2A, TNFRSF11A, RAD51D, TTC36, VPS52, SUCLG1, RTKN2, TRRAP, UCHL1

Column: peerj-13-20467-s006.xlsx-c5_go_v2023_2_Hs_symbols-Unnamed_1523
Genes (46): TRAM1, TTC39C, SNTA1, ZNF354A, SPINK1, STPG4, ZNF830, ZNF135, SUCLG2, SPRED3, ZNF236, RTL10, RAD54B, PYCARD, SIRPA, SLC25A24, ZNF680, TSG101, ZNF559-ZNF177, TIRAP, STRAP, TRIT1, TRAPPC5, ZBTB39, SLIT3, TNFRSF14, TSC2, VTCN1, TRAIP, SZT2, SPIN1, RPN1, SQSTM1, TADA2B, TRPC5, TMEM126A, USP36, SYT11, SLC18A2, TDP2, XKR8, TRPV2, SIX1, ZC3H8, UCHL3, VPS53

Column: peerj-13-20467-s006.xlsx-c5_go_v2023_2_Hs_symbols-Unnamed_1524
Genes (47): ZBTB45, TRPM4, ZNF207, TNFRSF1A, TSNAX, TMEM126B, TJP1, ZNF560, RAD54L, VN1R2, RPN2, SUDS3, RTN3, VPS54, SIX2, SPIN2A, SLPI, PYCR1, TRAM1L1, TADA3, TRPV3, STX4, UVRAG, XKR9, TSLP, TEAD3, TRMU, SIRT1, SLC29A1, SPRY1, ZP1, ZNF385A, SYT12, TAF9, TRAPPC6A, ZDHHC2, SNX12, ZNF239, WDR73, STRAP, SPPL3, SRARP, UCHL5, ZNF681, TTC8, TREM2, SLC1A1

Column: peerj-13-20467-s006.xlsx-c5_go_v2023_2_Hs_symbols-Unnamed_1525
Genes (47): SPIN2B, SLC2A1, ZPR1, RTN4, SLC22A5, SLURP2, TTL, SPRED1, SUGT1, ZNF566, WFS1, UFD1, ZDHHC21, ZBTB46, VN1R3, TRNT1, TRAM2, TECTA, TSPYL2, STXBP3, SNX17, TAF1, SIX3, TRAPPC8, ZNF24, TTC3, RPS10, TRIB2, SRC, TNFRSF1B, RAD54L2, PYCR2, STRN, YES1, TLE6, TRPS1, ZNF682, TMEM135, SPRY2, VPS8, ZNF488, TRPV4, VAMP7, TAF9B, ZP2, SIX1, SYT13

Column: peerj-13-20467-s006.xlsx-c5_go_v2023_2_Hs_symbols-Unnamed_1526
Genes (47): TSSK1B, TREM2, ZFHX3, TMEM143, VTA1, RPS11, SUMO4, TLR1, TNFRSF4, TAF10, SIX2, ZNF248, TRPV5, TAFA3, ZRANB1, SRI, STXBP4, SIX4, TRPM4, UFL1, SPIRE1, ZNF513, TRPV1, YIF1A, ZNF568, ZBTB49, STRN3, VN1R4, SYT15, ZP3, SNX3, SPRY3, SLC2A4, WNK3, VAMP8, TXNDC8, TRIM2, SLC26A6, SMAD2, TTLL1, RAF1, SPRED2, RUVBL1, ZNF683, TENM1, TRARG1, PYCR3

Column: peerj-13-20467-s006.xlsx-c5_go_v2023_2_Hs_symbols-Unnamed_1527
Genes (46): SNX33, TAF11, ZP4, ZNF684, ZNF25, TRPV6, VN1R5, SLC30A9, ZW10, SIX3, VCP, WNT1, UFSP2, RALA, TRIM27, TSSK2, TNFSF4, SUCNR1, SUPT20H, TREM2, SRMS, SMAD4, TRPV2, TAFA5, TLR2, TENM2, TTLL3, RUVBL2, RPS12, TRIM11, YIF1B, ZBTB6, SPRED3, SLC30A1, SIX5, QARS1, SPRY4, VTI1A, TRPM6, ZNF572, SPIRE2, STRN4, ZFP36L1, TMEM14A, SYT17, UBA5

Column: peerj-13-20467-s006.xlsx-c5_go_v2023_2_Hs_symbols-Unnamed_1528
Genes (46): TRPM7, SMAD6, UGGT1, VDAC1, ZPBP, TSC1, TRIM28, RALB, STXBP3, TANK, XCR1, SPRY1, TREX1, SRPX, RPS13, ZYX, TRPV4, SLC34A1, TRIM31, VTI1B, SNX4, SPO11, RXFP2, SURF4, UBAC1, SUPT20HL1, TAF11L11, TMEM14B, TNFSF8, TLR3, TENM3, ZBTB7B, WNT10B, ZMIZ1, ZNF689, SRA1, SIX6, ZNF250, ZNF582, SYT2, SIX4, TTLL8, SLC30A8, TSSK3, YIPF1, QDPR

Column: peerj-13-20467-s006.xlsx-c5_go_v2023_2_Hs_symbols-Unnamed_1529
Genes (45): SKA1, TLR4, TMEM14C, QKI, RYBP, ZC3H12A, TENM4, SMARCA4, UGGT2, SSH1, SUCLG2, SPRY2, TRH, TAF11L12, YIPF2, ZNF251, SNX6, TTYH1, ZNF69, SUPT20HL2, TRIM32, SRARP, RPS14, WAS, SPOUT1, TRPV1, SYT3, VHL, ZNF703, ZPBP2, WNT11, SKI, TAOK3, TNIP1, TSSK4, SLC38A2, TRIM3, SLC39A8, TSC22D1, ZACN, RALBP1, UBIAD1, ZNF587B, SUV39H1, TSPAN13

Column: peerj-13-20467-s006.xlsx-c5_go_v2023_2_Hs_symbols-Unnamed_1530
Genes (43): TSKU, TRPV4, ZSCAN2, TNIP2, SRC, TRIM6, SPRY3, TGFB1, TRIM23, ZNF219, ZP3, RAN, TUB, QPRT, SV2A, UHRF1, ZNF589, SLAMF1, SMARCB1, ZNF253, TAF11L13, SKA2, RPS15, WNT16, TARBP2, VIM, YIPF4, SUPT3H, UBXN2A, ZNF691, SSTR4, TLR5, TRIM37, SNX9, SYT4, TSPO2, SPRY1, RYR2, SUPT16H, SLC38A3, SLC46A2, ZC3H8, TSSK6

Column: peerj-13-20467-s006.xlsx-c5_go_v2023_2_Hs_symbols-Unnamed_1531
Genes (43): SPRY2, RANBP17, TNIP3, SMARCC1, SOD1, SLC39A4, ZP4, TAX1BP3, ZCCHC3, SV2B, STAMBPL1, TGFB2, TTBK1, TSSK1B, SYT5, YIPF5, ZNF254, TSPO, SUPT5H, UBXN2B, TLR6, TST, VIP, RPS15A, TRIM65, S100A14, TAF11L14, TRIM28, SLAMF8, SRD5A1, TUBA1A, SPRY4, TRIM6, ZSCAN21, ZNF596, ZNF692, UMOD, SLC9A9, SUPT7L, ZP2, WNT4, SKA3, QRSL1

Column: peerj-13-20467-s006.xlsx-c5_go_v2023_2_Hs_symbols-Unnamed_1532
Genes (43): RAB23, TMEM160, WNT5A, SUPT6H, RPS16, SKIC3, ZDHHC12, SLC12A2, TBC1D10C, S100A8, TTYH1, RAP1A, TTBK1, ZNF256, SYBU, YIPF6, TRIM72, TOLLIP, TSSK2, TLR7, TRIM3, SYT6, SORBS1, UGCG, WASHC1, SMARCD1, ZNF599, SLFN11, ZW10, STAP1, TAF11L2, TRIM71, TUBB2B, ZNF695, SUPV3L1, TTBK2, VIPAS39, SRD5A2, ZYX, UQCRC2, TGFBR1, SLC39A5, SPTBN1

Column: peerj-13-20467-s006.xlsx-c5_go_v2023_2_Hs_symbols-Unnamed_1533
Genes (42): TOMM70, SLC22A14, USP1, TUBB3, TTPA, ZNF257, UMOD, TTC36, TSSK3, TLR8, SLC4A11, TBC1D24, VMP1, RAP1B, TMEM177, SQSTM1, SUV39H1, TTYH2, SORL1, ZNF608, SYK, ZNF696, STAT3, SMO, RPS17, TAF11L3, TRIP12, SUZ12, ZDHHC18, YIPF7, TGIF2, SKIC8, SREBF1, SYT7, TRIOBP, TRIM37, WNT7A, RAN, WASHC2A, SRA1, SLFN13, S100A9

Column: peerj-13-20467-s006.xlsx-c5_go_v2023_2_Hs_symbols-Unnamed_1534
Genes (40): SYPL2, SMPD1, SYT8, ZNF614, YKT6, TUNAR, TLR9, STAU1, SYF2, SLPI, SLC52A3, SLC22A16, TRMT10B, SAP18, UNC13B, ZNF26, WT1, USP10, VNN1, ZDHHC5, TTYH3, WASHC2C, SLC5A8, ZNF697, SRC, RPS18, TGM2, SREBF2, TMEM186, SOX11, TSSK4, TRMT61B, TBC1D7, TP53, TTK, TUBD1, TAF11L4, TRUB1, SUZ12, RANBP2

Column: peerj-13-20467-s006.xlsx-c5_go_v2023_2_Hs_symbols-Unnamed_1535
Genes (42): RPS19, WASHC3, TWF2, TMBIM1, SLF1, TH, ZNF699, SMPD3, SVEP1, SRGAP2, SMAD1, TRPM4, SYNCRIP, TTN, SARM1, TBK1, TPCN1, SRF, TAL1, VPS11, UNC45A, SYT9, STIMATE, TAF11L7, SOX4, ZNF619, TRPA1, WWOX, TSC1, ZNF260, SLC26A5, RAP2A, TULP1, TUSC3, ZDHHC2, SRPK1, ZEB1, TMEM223, SLC7A11, TSSK6, RARS1, USP11

Column: peerj-13-20467-s006.xlsx-c5_go_v2023_2_Hs_symbols-Unnamed_1536
Genes (41): TAF11L9, THAP11, USP12, SYTL4, TWF1, RPS2, SRSF4, RAP2B, TAOK1, WASHC4, SAV1, ZNF7, TSC2, UNC50, TUNAR, TBX18, ZFP36, SLC8B1, SLC7A5, TPCN2, XBP1, UBASH3B, SP100, SYVN1, TTBK1, ZFPL1, TRPM1, ZNF263, SMAD3, SRGAP3, SRPK2, SVIL, TMED10, TWIST1, VPS13A, ZNF620, TMEM242, SMYD3, RARS2, STING1, SLF2

Column: peerj-13-20467-s006.xlsx-c5_go_v2023_2_Hs_symbols-Unnamed_1537
Genes (42): TBX20, SLC8A3, TMEM65, STK11, ZFP36L1, TXK, UBQLN1, RPS20, TSG101, TTBK2, TAF12, TWIST2, SLFN11, SCG2, ZNF264, SRMS, TPT1, SMO, TSKU, VPS13C, SLC9A1, USP13, SPACA3, ZNF70, TMEM106A, SNAI2, TRPM2, SYK, WASHC5, XIAP, ZNF639, TAC1, SSNA1, ZFYVE16, RBKS, RAP2C, TADA1, THOC2, TASL, SRSF6, TWF1, UNC93B1

Column: peerj-13-20467-s006.xlsx-c5_go_v2023_2_Hs_symbols-Unnamed_1538
Genes (42): RAPGEF2, USP14, TMEM119, TAF13, SLX1A, RPS21, TMEM70, TBL1XR1, TWF2, TWSG1, ZFYVE27, SCIN, SMPD1, SSTR5, ZNF700, VPS13D, TRPM3, THRB, WASL, TADA2A, RBP1, TBX21, TXN, TSN, SSH1, WHR1, TACR1, SLC9A1, SPAG5, ZNF641, SYNE1, SSTR4, XPNPEP1, TSNARE1, TTF2, ZFP36L2, UBR3, SLC9B1, ZNF266, USF1, NCOR2, SNCA

Column: peerj-13-20467-s006.xlsx-c5_go_v2023_2_Hs_symbols-Unnamed_1539
Genes (41): SLF1, TSPAN10, SNW1, SCN2A, TYROBP, STK25, THY1, SLC9B2, SLX1B, ZFYVE9, ZNF701, TBXAS1, TRPM4, WDPCP, TXNDC15, RBP2, SYNE3, SPG11, TAF15, SSX2IP, RAPGEF3, ZFPM1, TSNAX, TACR2, SST, USP15, ZNF267, RPS23, XRCC2, USO1, UCP1, TYK2, SMPDL3B, TADA2B, TCF21, TRAF2, VPS16, TMEM71, TTK, ZNF653, TMEM64

Column: peerj-13-20467-s006.xlsx-c5_go_v2023_2_Hs_symbols-Unnamed_1540
Genes (41): SYNM, UBA6, RPS24, TRAF3, TSPO, ZMIZ1, USP16, SLC9C1, TADA3, UCP2, ZNF658, ZP3, STAMBP, VPS18, SSTR1, STK3, TARDBP, SPHK1, USP32, ZNF268, TMF1, SLF2, SNX5, STAG1, SCRIB, WDR11, ZNF704, UBASH3B, TRPM6, TMEM8B, TTL, TIAM1, TSPAN17, RAPGEF4, RBP4, TCF7L2, YAP1, TAF1L, TYRO3, SNAP23, SLX4

Column: peerj-13-20467-s006.xlsx-c5_go_v2023_2_Hs_symbols-Unnamed_1541
Genes (42): ZP4, USP33, ZNF668, TAF1, ZBTB35, USP17L1, TAB1, TCIRG1, TTBK1, TAX1BP3, UBB, UBASH3B, TIAM2, STAMBPL1, TTLL1, TCIM, TMIGD2, WDR19, YBX3, SLIRP, SCRT2, TAF2, STAG2, IFT54, SNX6, TMIGD1, SPHK2, TRPM7, SNCA, SMAD1, RARS1, RD3, ZNF273, STK36, TSPO, UCMA, VPS25, ZNF705A, RPS25, UCP3, SLFN11, SSTR2

Column: peerj-13-20467-s006.xlsx-c5_go_v2023_2_Hs_symbols-Unnamed_1542
Genes (42): SNX4, TLR2, STAG3, ZNF705B, WDR35, SLIT1, SCX, RDH10, STARD13, TNF, SMAD2, IFT56, TEK, TAF10, USP6, TBC1D24, SOCS1, RPS26, ZW10, VPS26A, ZNF274, SLU7, ZNF669, UMOD, YEATS4, SPI1, TENT4B, TRAF3IP2, USP17L10, TMLHE, TTLL10, TACO1, TAF3, ZNF134, UBE2B, UFL1, UBE2K, RARS2, TTC5, TRPV1, SSTR3, STK39

Column: peerj-13-20467-s006.xlsx-c5_go_v2023_2_Hs_symbols-Unnamed_1543
Genes (41): SNX6, SSTR4, USP17L11, TTC8, SLX1A, TTLL11, TAF11, WDR81, ZNF674, RASD1, ULK1, SPINK1, SMAD3, TNFRSF11A, UNC80, TAF4, YME1L1, USP6NL, ZNF16, SDF2L1, TBL1X, TLR4, STARD8, STK4, TERF2, STAMBP, UBXN10, TRAF4, TUSC2, VPS26B, SOCS2, TRPV4, ZNF705D, ZNF275, SLIT2, TESMIN, TADA2A, RPS27, TMX2, RDH11, UCHL1

Column: peerj-13-20467-s006.xlsx-c5_go_v2023_2_Hs_symbols-Unnamed_1544
Genes (37): SOCS3, UQCR10, RPS27A, STMP1, TNRC18, RDH12, SSTR5, ZNF28, UST, TAF4B, TTLL12, STARD9, SPP1, WDR91, TF, YWHAZ, VPS28, TLX2, RASD2, ULK2, STAT1, TBL1XR1, TRAF6, UCHL1, ZNF335, SLX1B, SELENOK, TERT, ZNF675, SLIT3, SMAD4, TAF11L10, TNFRSF13C, USP17L12, TRPV5, TADA2B, UCK1

Column: peerj-13-20467-s006.xlsx-c5_go_v2023_2_Hs_symbols-Unnamed_1545
Genes (41): TLX3, UQCRC1, RDH13, RASEF, TSPAN33, TET1, ZNF705G, STAT3, UXS1, STIMATE, SOCS5, STAMBPL1, ZNF572, SELENOS, TRAFD1, TAF5, ZNF280A, TFE3, VPS29, TBX18, SMAD5, TTLL13, UCK2, TOMM20, RPS27L, SOD1, UNCX, USP17L13, TTN, SLX4, UCN, ZBP1, TUT1, WHAMM, STOX1, ZNF684, TNFRSF14, SPTBN4, TAF10, TAF11L11, SLK

Column: peerj-13-20467-s006.xlsx-c5_go_v2023_2_Hs_symbols-Unnamed_1546
Genes (40): ZNF580, TAF2, SPX, STX1A, USP17L15, ZNF707, SMAD6, UGT8, SEMA3E, TMC1, RPS28, STAT1, RASL10A, ZNF69, TNFRSF1B, SMAD3, VAC14, TFF1, SOD2, TAF5L, ZBTB16, TOMM20L, TUBA1A, TSPAN4, STAT5B, TAF11L12, RDH14, SOCS6, TFIP11, UCKL1, TTLL2, ZNF280B, UPF3B, TBX3, UQCRFS1, SLURP1, TUT4, STK11, VPS33A, WIPF3

Column: peerj-13-20467-s006.xlsx-c5_go_v2023_2_Hs_symbols-Unnamed_1547
Genes (39): TOMM22, WIPI1, TUT7, ZNF675, TAF7, SEMA4D, USP17L17, TAF11L13, WHR1, VAMP2, TSPY1, ZNF692, RASL10B, RDH16, TFF2, TBX5, TFPI, SRC, STX1B, RPS29, VPS33B, ZNF708, TNFRSF4, STAT2, SMARCA2, STEAP3, UQCC2, TAF6, UCN, SOD1, UHMK1, SMAD3, TUNAR, SMAD7, SOD3, ZNF280C, TMEM106B, TTLL3, ZBTB7A

Column: peerj-13-20467-s006.xlsx-c5_go_v2023_2_Hs_symbols-Unnamed_1548
Genes (40): TSPY10, ZNF683, ZNF280D, ZC3H12A, TOMM34, ZNF703, UQCRH, TGFB1, USF3, RPS3, STX3, ULK1, TAF11L14, TFF3, TCF7, ZNF709, TAF6L, UHMK1, SMAD4, SP100, STAT3, VAMP3, TNFRSF8, SREBF1, RASL11A, TWIST1, TMEM108, STK25, SMAD9, USP17L18, TTLL4, VPS35, RDH5, TAGLN2, SMARCA4, SEMA5A, TVP23A, MTCL2, WLS, STIL

Column: peerj-13-20467-s006.xlsx-c5_go_v2023_2_Hs_symbols-Unnamed_1549
Genes (40): VAMP4, ZC3H8, RASL11B, WNK1, ZNF281, ZNF71, TWSG1, SREBF2, VPS36, SMARCA1, TCF7L1, TOMM40, SP140, ULK1, TMEM132E, SORBS1, USP17L19, RPS3A, STX4, TNFSF11, SMAD7, ULK2, TAGLN3, TVP23B, STK3, TGFB2, ZNFX1, TAF7, STAT4, TTLL5, STK10, TAF11L2, ZNF705A, USH2A, TFR2, SMARCA5, TSPY2, RDH8, SEMA6A, USP9X

Column: peerj-13-20467-s006.xlsx-c5_go_v2023_2_Hs_symbols-Unnamed_1550
Genes (39): TVP23C, ULK4, SPAG11A, SRI, ZNRF1, TGFB3, TAF8, SMARCAD1, ZNF282, SENP1, ZNF710, ULK2, TAF11L3, STXBP1, SORL1, CDC50A, WWC1, VASN, STAT5A, TOMM40L, TTLL6, USP17L2, TAL1, TFRC, TYMS, RPS4X, TCF7L2, RENBP, VAMP5, ZNF705B, STK11, SMCP, RASL12, VPS37A, TNFSF12, STK38, UTRN, SMARCA2, ZC3HC1

Column: peerj-13-20467-s006.xlsx-c5_go_v2023_2_Hs_symbols-Unnamed_1551
Genes (40): TAPBP, SSTR4, ULK3, TNFSF13, TTLL7, USP17L20, SMIM22, STAT5B, TSPY3, SMARCAL1, RBKS, ZNF283, VAX1, TAF11L4, TYROBP, TCIRG1, ZNRF4, TXN, TGFBR1, STYXL1, TAF9, REST, XPO1, STK39, RPS4Y1, VAMP7, SORT1, VAMP2, SEPTIN4, SMARCA4, ZDHHC17, ZNF711, STK33, TOMM5, ZNF705D, TGFBR3, SPAG11B, VPS37B, UNC119B, TMEM98

Column: peerj-13-20467-s006.xlsx-c5_go_v2023_2_Hs_symbols-Unnamed_1552
Genes (39): TTLL8, XPO4, TSPY4, TGM2, TNFSF13B, RPS4Y2, ZNF713, SMARCB1, SPATA2, VCAN, VPS37C, TXNIP, TNC, SMARCA5, USP17L21, ULK4, TAPBPL, TGFBR3, VDAC1, TAL1, ZP3, ZEB2, SMO, STMN1, STK4, SSTR5, VAPA, RETSAT, TEK, SULF1, STAT6, RCC1L, TAF11L6, ZNF284, SOS1, UNC13A, TOMM6, SERINC3, U2AF2

Column: peerj-13-20467-s006.xlsx-c5_go_v2023_2_Hs_symbols-Unnamed_1553
Genes (40): RPS5, SOS2, STK40, UBR2, STAC, ZNF285, TH, VAPB, ZNF705G, TNFSF14, THBD, TASOR, UNC5A, TERT, SMARCC1, REXO2, ZP4, SPHK1, VPS37D, RECQL, VDAC2, SERPINB13, XPO5, SULF2, TARDBP, UNC119, SMARCAD1, TAF11L7, STC1, SMOC2, USP17L22, VCL, TTLL9, TOMM7, TNF, ZFAND6, TSPY8, STOX1, ZNF714, UBAC2

Column: peerj-13-20467-s006.xlsx-c5_go_v2023_2_Hs_symbols-Unnamed_1554
Genes (40): STAC2, UVRAG, ZPBP2, TSPY9, SERPINB2, SMPD3, TFAP2B, RECQL4, TTN, TNFRSF1B, STRA8, UNC5B, SOX10, ZFP36, UBAP1, UBR5, ZNF706, TASP1, VPS39, TAF11L8, XPO6, STC2, ZNF286A, SPI1, VDR, SMARCC2, SYBU, USP17L24, SMARCAL1, THADA, TNFSF4, VDAC3, RFK, ZNF716, TOMM70, VCAM1, RPS6, STMN1, TBC1D5, THBS1

Column: peerj-13-20467-s006.xlsx-c5_go_v2023_2_Hs_symbols-Unnamed_1555
Genes (37): TNFRSF21, VDR, STRADA, TBR1, ZNF746, TBK1, SMARCB1, RECQL5, ZFP36L1, USP17L3, VEGFA, TNFSF9, VPS41, TFAP2C, THRA, TAF11L9, STAC3, THOC1, SMURF2, UCN, TOP1MT, SPINK5, RPS6KA1, STEAP2, ZNF717, STMN3, SERPINB9, VCAN, UBE2D3, SMARCD1, TUT1, UNC5C, RFT1, XPO7, SYK, TSPYL1, SOX4

Column: peerj-13-20467-s006.xlsx-c5_go_v2023_2_Hs_symbols-Unnamed_1556
Genes (39): SMARCC1, UFD1, TNIK, ZNF749, XPOT, UBE2G2, SYNPO2L, SNAI1, ZNF718, STOX1, RPS6KA3, ZNF287, STAM, STK11, SOX9, ZMYND11, SPINK7, TBL1X, THY1, TCF7L2, THOC5, REM1, VEGFC, TOP3A, TWF1, TAF12, TNIP2, VMP1, SMARCD2, STRADB, SERPINE1, VCPIP1, VPS4A, TSPYL2, USP17L4, TFR2, UNC5D, VEGFB, RGN

Column: peerj-13-20467-s006.xlsx-c5_go_v2023_2_Hs_symbols-Unnamed_1557
Genes (38): USP17L5, UBE2J1, TWF2, UHRF1, SET, VPS4B, UPF3B, THY1, SNAI2, ZNF750, YIF1A, SMARCC2, TBL1XR1, SPIRE1, STXBP4, SP1, TIAM1, ZNF721, TGFB1, STYX, ZNF16, STK16, SMARCD3, TNN, VEGFA, REM2, WNK1, TP53, RPS6KB1, TDRD3, RHOQ, TSPYL4, TAF13, STAP1, VEZF1, SYT1, ZNF292, VEGFC

Column: peerj-13-20467-s006.xlsx-c5_go_v2023_2_Hs_symbols-Unnamed_1558
Genes (37): TIMP3, RPS6KB2, SP7, STC1, VGF, TJP1, UBE2J2, TAF1L, STYXL1, RIDA, TP53AIP1, USH1C, ZNF268, ZNF296, SMARCD1, YIF1B, VPS51, STK39, SUGT1, WNK2, RERG, TWNK, SOD2, SPN, ZNF722, SMARCE1, SYT12, TEF, TGFB1I1, SETX, TNR, ZNF75A, UNK, TSPYL5, VEGFD, VHL, TBP

Column: peerj-13-20467-s006.xlsx-c5_go_v2023_2_Hs_symbols-Unnamed_1559
Genes (37): ZNF304, USP17L7, WNK3, SPAAR, VNN1, VIPAS39, YIPF4, STMN2, USH1G, SFN, TPPP, STC2, TSPYL6, RIMKLA, UBE2L3, UPF1, SPON2, SORD, VPS25, SMC1A, ZNF723, TXK, ZNF764, STYXL2, TNXB, RPS7, VPS54, ZNF3, TBR1, SUN1, TGM2, TELO2, TKFC, SMARCD2, RERGL, TAF2, TJP2

Column: peerj-13-20467-s006.xlsx-c5_go_v2023_2_Hs_symbols-Unnamed_1560
Genes (39): TSSC4, YIPF5, TAF3, WNK4, ZNF385A, USP17L8, RIMKLB, TOP2B, TOB2, USP17L2, VTA1, TAB1, SPRR2A, VPS13A, ZNF30, ZNF724, UPF2, VRK1, TJP3, SMC3, SPHK1, SFPQ, TLE1, TEPSIN, VSIR, STIM1, TH, SMARCD3, TBX1, RPS8, RET, TYK2, SORL1, TRAF3, SUMO4, SUN2, STRAP, ZNF77, UBE2Q1

Column: peerj-13-20467-s006.xlsx-c5_go_v2023_2_Hs_symbols-Unnamed_1561
Genes (38): TAF4, SMARCE1, TOMM70, TAB2, ZNF726, SRC, ZNF777, VPS13B, TLCD1, VRK2, RPS9, SOS1, RFC1, TBX10, TRAF3IP3, VSTM2A, TYRO3, UBL4A, SUSD2, TOR1A, TLE2, ZNF622, STRN3, TTBK1, VTI1A, WNT3A, RLBP1, STIM2, THY1, YIPF6, SMC5, USP18, UPF3A, SWAP70, ZNF300, SFRP1, USP33, SPHK2

Column: peerj-13-20467-s006.xlsx-c5_go_v2023_2_Hs_symbols-Unnamed_1562
Genes (38): RFC2, ZNF778, TRAFD1, VTI1B, STIMATE, ZNF727, SOX1, SPI1, USP6NL, RNASEH2B, TLCD2, TLE3, SMC6, RPSA, TERF2, TAB3, VWC2, ZNF830, WWP1, VRK3, SRMS, SFRP2, STUB1, UBL4B, SUV39H1, UPF3B, ZNF302, USP19, TAF4B, YIPF7, VPS33B, TTC12, TOX, TIAM1, UBA1, SMC1A, TBX15, SYDE1

Column: peerj-13-20467-s006.xlsx-c5_go_v2023_2_Hs_symbols-Unnamed_1563
Genes (39): SYDE2, SPIDR, RORA, SMC1B, TTC17, TRAK1, TLE4, TP53BP1, TACR1, RFC4, UPK3B, SMCHD1, SOX10, VTN, TFAM, STK11, USP2, USP9X, WAC, TAF5, ZNF785, ZNF728, TLE1, TP53, UBA2, VWC2L, VPS41, STXBP3, SFRP4, ZNF304, UBL5, RPSA2, TBX18, ZPR1, WWP2, SUV39H2, YKT6, TLCD3A, SRPK1

Column: peerj-13-20467-s006.xlsx-c5_go_v2023_2_Hs_symbols-Unnamed_1564
Genes (39): RPUSD3, XCL1, SOX14, TACR2, SYK, TLE5, TAF5L, VPS45, SPINK1, STXBP4, ZSWIM2, STK39, USP17L2, UBA3, USP20, TP73, TRAK2, TBX19, WDFY2, WARS1, TTC19, RFC5, SVIL, TLE2, TP63, ZNF311, SMC2, SFRP5, RORC, TFAP2A, WASHC1, UBR5, ZNF79, SMG1, YOD1, UST, SRPK2, TLCD3B, ZNF729

Column: peerj-13-20467-s006.xlsx-c5_go_v2023_2_Hs_symbols-Unnamed_1565
Genes (37): TAF6, UBA5, TP73, SYCE1, SSC5D, WDFY3, SMC3, TBX2, TAOK1, ZNF730, RPUSD4, SGK1, ZNF8, VPS51, SMPD3, WDR1, TLE6, SPON2, TLE3, SOX17, TLCD4, ZNF316, RFK, USP7, YTHDC1, TFAP2B, SYNGAP1, WASHC1, STOM, RPE, USP21, TRAP1, SUDS3, UCN3, TPBG, XCR1, VANGL2

Column: peerj-13-20467-s006.xlsx-c5_go_v2023_2_Hs_symbols-Unnamed_1566
Genes (38): TTN, VAPA, RRBP1, TPBG, STON1, WDFY2, ZNF732, WDR62, SULF1, UCP2, SOX18, SMUG1, UBA6, WDFY4, TLE7, ZNF827, TAOK2, SMC4, XPR1, USP22, STAB1, SYNJ2BP, TLE3, VEGFA, TFPT, YWHAB, RHEB, RPE65, TAF6L, VPS52, SGK3, TPPP, TLE4, SPP1, ZNF317, TRIAP1, TBX20, SYCE1L

Column: peerj-13-20467-s006.xlsx-c5_go_v2023_2_Hs_symbols-Unnamed_1567
Genes (37): VHL, TLR4, SQSTM1, RSAD1, UEVLD, RHEBL1, TRIM14, STON2, SYNPO2L, SGMS1, TPRN, USP24, ZNF319, TPM1, TAOK3, STAB2, VASH2, ZNF735, SYCE2, UBA7, WDR24, TUBA1A, SMC5, WDR81, TLE5, YWHAE, SMYD2, ZNF846, TFRC, SULF2, SOX8, TAF7, RPEL1, TBX21, YES1, WEE2, VPS53

Column: peerj-13-20467-s006.xlsx-c5_go_v2023_2_Hs_symbols-Unnamed_1568
Genes (38): SOX9, SULT1A3, ZNF85, VIM, TLR6, STRIT1, ZNF736, SNAI1, SYCE3, TGFB3, USP25, TRIM24, STAP1, TAF7L, SMC6, RPIA, UFD1, WDR41, TLR9, WIF1, TPPP, VPS54, YWHAG, TRAK1, RSL24D1, TBX22, SGPL1, RHOA, YWHAE, TRDN, TUBB1, WDR91, SRC, TARDBP, ZNF32, UBE2A, VASP, TLE6

Column: peerj-13-20467-s006.xlsx-c5_go_v2023_2_Hs_symbols-Unnamed_1569
Genes (37): TRAK2, TM6SF2, STAT1, SULT1A4, TRIM27, STX18, YWHAH, VIP, VAV2, SRD5A1, WEE1, SYCP1, RHOB, SMCHD1, RPTOR, SNAI2, TBX3, ZNF875, TRADD, TGFBI, ZNF737, WDR45, RWDD1, TLR9, SP1, TASL, TUBB4A, VRK1, TLE7, SGPP1, USP26, SYVN1, TAF8, WNT1, UBE2B, ZNF320, UFM1

Column: peerj-13-20467-s006.xlsx-c5_go_v2023_2_Hs_symbols-Unnamed_1570
Genes (37): STAT2, TLR2, SYAP1, TRAPPC4, TBC1D24, SYCP2, TM9SF4, VTI1A, WDR45B, WEE2, SH3GLB1, UHMK1, SP100, RHOBTB1, RXYLT1, SRD5A2, TRIM31, ZNF74, WNT10B, SNCA, RRM1, TRAF2, TBX4, USP27X, TGFBR1, TAF9, TMBIM1, SZT2, TUBG1, VAV3, VPS35, YWHAQ, UBE2C, ZNF891, STX1A, SMCR8, ZNF322

Column: peerj-13-20467-s006.xlsx-c5_go_v2023_2_Hs_symbols-Unnamed_1571
Genes (37): TGFBR2, TRAPPC9, RRM2, TM2D3, VSIG4, UMOD, ZACN, WNK1, STAT3, VTI1B, SPAG16, TAB1, SREBF1, ZC3H11A, UBE2D1, SAMD4A, RHOBTB2, TAF9B, SMG6, TRIM34, ZNF324, WNT2, TRAF3, TMBIM6, TUBG2, USP28, ZNF740, STX1B, VAX1, SNW1, TBK1, WDR47, SYK, SH3KBP1, SYCP2L, ZNF91, TBX5

Column: peerj-13-20467-s006.xlsx-c5_go_v2023_2_Hs_symbols-Unnamed_1572
Genes (39): SNAI1, VSIR, SAMD4B, SPAG6, STX4, ZNF746, WNK2, SOCS5, TGFBR3, TM7SF3, SYCP3, VAX2, TMED2, SRF, TBX6, ZNF93, WNT3, WDR6, TANK, RHOBTB3, ZNF324B, ZC3H11B, TREM1, UNC119, VTN, TREM2, TBL1X, TAB2, USP29, RRM2B, UBE2D2, TRAF3IP3, SH3RF1, TRIM39, TAB1, TMC8, ZDHHC13, TUBGCP2, STAT4

Column: peerj-13-20467-s006.xlsx-c5_go_v2023_2_Hs_symbols-Unnamed_1573
Genes (39): THBS1, SRI, SH3RF2, WNT3A, TMCO1, TUBGCP3, ZNF749, STXBP1, ZC3H12A, UNC119B, ZNF329, TAC1, WFS1, TRIM11, TRIT1, TRAF6, SNAI2, STAT5A, TMED1, SAMD8, TMEM127, SOD1, USP3, TBXT, TAB3, VCL, ZDHHC7, WDFY1, UBE2D3, SYF2, TARBP2, WNK3, ZP3, SPAG9, TBL1XR1, SAMHD1, WDR81, TREM2, RHOC

Column: peerj-13-20467-s006.xlsx-c5_go_v2023_2_Hs_symbols-Unnamed_1574
Genes (39): TAF1, STXBP2, TACC1, USP30, SHARPIN, UBE2D4, ZFAND2B, TREML1, TBK1, SOD2, TMEM106B, TACR1, TMEM108, SARNP, STAT5B, TCEA1, WNT11, WNT4, VDAC3, SPARC, SARDH, UNC13B, TRIM32, ZRANB3, SOHLH1, ZDHHC1, WNK4, ZNF331, THBS4, TMEM131L, SRR, ZNF750, TBX1, TUBGCP4, WDR11, RHOD, TRMT10B, TRAK1, WDR82

Column: peerj-13-20467-s006.xlsx-c5_go_v2023_2_Hs_symbols-Unnamed_1575
Genes (38): RHOF, TACC2, WNT5A, TCERG1, WDR44, WIPI1, TUBGCP5, UNC93B1, SPATA13, UBE2E1, USP31, TADA3, ZNF333, ZNF75A, TRMT10C, TBX20, WNT1, SRSF4, TMEM14A, ZDHHC11, STXBP3, THRA, SHB, TMEM119, WNT4, SARM1, SARS1, SOD3, TREM2, TBKBP1, TAF9, TMEM131L, TRIM46, VEGFA, TREML4, STAT6, SOHLH2, ZSCAN10

Column: peerj-13-20467-s006.xlsx-c5_go_v2023_2_Hs_symbols-Unnamed_1576
Genes (37): TAF1, UBE2E2, TCF7L2, WIPI2, USP32, WTIP, SPDL1, TRMT2B, VIL1, TMEM161A, ZSCAN4, TACC3, STXBP4, WNT7A, TRIB1, STATH, TCF12, SARS1, TUBGCP6, SHC1, WNT11, TMEM132A, WDR77, TMEM14C, ZDHHC11B, SRSF6, SARS2, TBL1X, UQCC2, TRIM67, ZNF334, TREX1, SOX4, THRB, TAF9B, RHOG, SOX1

Column: peerj-13-20467-s006.xlsx-c5_go_v2023_2_Hs_symbols-Unnamed_1577
Genes (35): TBL1XR1, WDR81, SOX10, TMEM170B, STING1, SHC4, WNK1, THY1, WNT7B, TRIO, TRMT5, USP33, TWF1, TCIM, VIM, ZNF75D, WWP2, SP1, WNT3A, RHOH, TAGAP, SSH1, TADA2A, TCF15, USE1, SARS2, TRIM15, SPEF1, UBE2E3, ZDHHC12, STXBP5, ZNF337, TAF7, TMEM165, SAT1

Column: peerj-13-20467-s006.xlsx-c5_go_v2023_2_Hs_symbols-Unnamed_1578
Genes (36): TMEM174, TMEM53, XAF1, TWF2, USH2A, WHAMM, VLDLR, WNT9A, ZDHHC14, SOX11, WNT5A, TBL1Y, XBP1, ZNF76, CRIPTO, UBE2F, TRIOBP, STK39, SPEF2, TICRR, USP34, TAT, SST, SP100, TRMT61B, SHF, RHOJ, TRIM16, TCF20, TANK, STXBP5L, TMEM198, ZNF33A, SC5D, SAT2, TADA3

Column: peerj-13-20467-s006.xlsx-c5_go_v2023_2_Hs_symbols-Unnamed_1579
Genes (35): TEDC1, RHOQ, SOX12, ZDHHC15, USP35, UBE2G1, SPEM1, WNT9B, TRIM27, TMEM175, XCL1, SHH, TCF21, ZNF761, WIPI1, ZNF33B, XDH, SP7, SSTR1, TRIP11, STXBP6, TIMM50, STMP1, TBC1D4, TAOK1, TMEM64, TAF1, VPS13B, TMEM237, TRMU, USO1, TBP, TWNK, SCAP, SDHA

Column: peerj-13-20467-s006.xlsx-c5_go_v2023_2_Hs_symbols-Unnamed_1580
Genes (34): WWTR1, TBC1D7, UBE2G2, SPEM3, TAF10, TCF3, STX4, SDHB, TBPL1, TRNT1, SOX13, TMEM88, ZNF763, VPS35, TMEM25, USP17L2, TEDC2, WLS, SPATA18, SHISA5, SUFU, ZDHHC18, ZNF34, TLE4, TMEM178A, TRIM32, TAOK2, RHOT1, TRPC4, SSTR2, TXNL4A, XDH, USP36, SCARB1

Column: peerj-13-20467-s006.xlsx-c5_go_v2023_2_Hs_symbols-Unnamed_1581
Genes (36): UBE2H, TCEA1, XBP1, SPATA22, TMEM278, SUMO1, TRPC5, SHQ1, SCARF1, ZNF341, USP37, SPHK1, TRUB1, TBX1, WNT1, ZNF764, XPNPEP1, TMEM64, VPS54, TEK, SSTR3, SOX14, XIAP, USP36, TAOK3, TAF1L, TMEM18, UBE2C, SDHC, TCF4, ZDHHC19, STX8, TLN1, TRIM56, XDH, RHOT2

Column: peerj-13-20467-s006.xlsx-c5_go_v2023_2_Hs_symbols-Unnamed_1582
Genes (35): TMEM67, TCIRG1, XRCC5, TBC1D10C, VMA12, TRIM6, TBX2, SOX15, VSTM5, SCD, SDHD, SPDYA, UBE2K, USP38, SPI1, SUPT6H, ZDHHC2, ZNF765, UBE2I, XRN1, TLN2, TRUB2, RHOU, TAF2, XDH, ZNF343, USP9X, TMPRSS6, ST6GAL1, WNT3, TRPV2, STXBP1, SIAH1, TCF7L2, TELO2

Column: peerj-13-20467-s006.xlsx-c5_go_v2023_2_Hs_symbols-Unnamed_1583
Genes (37): ST8SIA2, SCD5, STXBP3, TDRD3, TSC22D1, VAMP2, TBC1D7, XRN2, SIAH2, TRPV4, SURF4, ZDHHC20, TRIM65, WNT3A, XRCC6, TBX20, XPO5, TAF6, USP4, SDS, WAS, ZNF766, TRIB1, RHOV, XKR8, TMEM88, TLR2, SPHK1, TMEM203, ZNF345, SPINT2, TENM1, UBE2S, TENT2, SOX17, TMSB4X, UBE2J1

Column: peerj-13-20467-s006.xlsx-c5_go_v2023_2_Hs_symbols-Unnamed_1584
Genes (36): TAL1, TMEM278, TERF2IP, TSC22D4, SV2A, TNF, ZDHHC21, SPI1, ZNF768, STXBP4, USP40, SOX18, TRPC3, SPN, TSFM, ZNF347, SDSL, TEAD1, UBN1, WNT4, TBCK, XRN1, TRIL, TEP1, XYLB, TMA16, SIGMAR1, UBE2J2, RIGI, STAMBPL1, TCF12, VAMP3, SCLY, XRCC2, WASF1, TMEM38A

Column: peerj-13-20467-s006.xlsx-c5_go_v2023_2_Hs_symbols-Unnamed_1585
Genes (36): TMEM38B, WASF2, VAMP5, YES1, WNT5A, SUCNR1, TBK1, TERT, UBE2K, SIK1, USP42, ZNF35, SECISBP2, ZDHHC22, TEAD2, SV2B, TAOK1, STAP1, SPIDR, TMEM9, TMCO1, TRPC5, TNFAIP1, RIMKLA, TSKU, SOX2, UBTF, TSPO, XRCC5, SCNN1B, TRIM10, SPNS2, TCF21, XRN2, YBX1, ZNF77

Column: peerj-13-20467-s006.xlsx-c5_go_v2023_2_Hs_symbols-Unnamed_1586
Genes (37): SOX21, USP43, SECISBP2L, VAMP7, WNT5B, TMF1, ZNF770, UBE2L3, SPINDOC, TSPOAP1, SV2C, TRPM4, TSPAN2, YBX3, SUSD4, TEAD3, SPOCK1, CRIPTO, YWHAG, YAP1, TESPA1, SCP2, TERT, ZNF350, RIMKLB, TAOK2, TMEM64, TMEM147, TRIM11, SIN3A, UBTFL1, WASF3, XRCC6, TBX1, STAT1, TNFAIP3, ZDHHC23

Column: peerj-13-20467-s006.xlsx-c5_go_v2023_2_Hs_symbols-Unnamed_1587
Genes (36): STAT2, TAOK3, YBX1, ZDHHC24, WNT6, RIOK1, TMEM9, YOD1, SCPEP1, YAP1, VAMP8, YWHAZ, TRIM13, SVIP, ZNF354A, TMOD2, TEK, SPOCK2, SOX3, SIRT1, TMEM201, TSPO, ZNF771, UBE2L5, SELENOK, TST, TFG, TEAD4, TNFAIP6, TBX20, WASHC1, SPIRE1, TET1, USP44, TRPM8, SYK

Column: peerj-13-20467-s006.xlsx-c5_go_v2023_2_Hs_symbols-Unnamed_1588
Genes (37): TIPE1, RIOK2, SOX30, YBX3, SPIRE2, TRPV2, UBE2M, ZDHHC3, ZAP70, TTC19, TFR2, STAT3, UGDH, TMEM97, SYNCRIP, USP45, TCF7L2, YTHDF1, SIRT2, WNT7A, SDHA, WASHC5, TET1, ZNF354B, TRIM14, TMEM223, TARDBP, SELENOT, YTHDF2, TEF, SYBU, TNC, ZNF772, TEX10, SPOCK3, TTBK1, VCP

Column: peerj-13-20467-s006.xlsx-c5_go_v2023_2_Hs_symbols-Unnamed_1589
Genes (37): TMEM258, UBE2N, TRPV4, ZNF773, WNT7B, SPO11, YTHDF1, VEGFC, SEPHS1, SDHAF3, STAT4, TIPE2, SPRED1, SYT11, TFAP2B, WASL, ZNF354C, TFRC, TFIP11, ZDHHC4, SOX4, TMOD3, USP46, RIOK3, SIRT4, ZBED3, YTHDF2, YWHAG, TTC5, TCIM, TTC21B, TAS1R2, ULK1, TNF, TENT4A, SYK, TRIM15
